Paper: PMC8998366
Gene lists read by software from the paper's tables and supplementary files (Rummagene). Names were converted to human gene symbols, whatever the organism studied; row order is not kept.

Column: ijms-23-03551.nxml--EPH_Ephrin
Caption: stromal invasion [42]. These facts highlight the role of exosomes in expediting tumor development (**Table 1**)  Delineating the mechanism of action and the effect of exosomal EPHs in various disease settingsEPHB2EPHA2EPHA3EFNB2serum samples from 40 patients with PCephrin-B1
Genes (5): EFNB1 EFNB2 EPHA2 EPHA3 EPHB2
